Paper: PMC10650973
Source: Rummagene, which extracts columns of genes from supplementary tables. Genes are given as human symbols even where the study used another organism, and not in the table's order.

Column: bqad160.nxml--Protein
Caption: several ribosomal subunit proteins, as well as a few other proteins with diverse functions (**Table 1**)  Quantification of proteoforms that differ by the presence or absence of a C-terminal basic residuePOL2RMEIF5ACRIP1H2BC4RPL38RPS28
Genes (5): CRIP1, EIF5A, H2BC4, RPL38, RPS28
